Paper: PMC8554335
Source: Rummagene, which extracts columns of genes from supplementary tables. Genes are given as human symbols even where the study used another organism, and not in the table's order.

Column: fonc-11-743077.nxml--Tumor_type
Caption: patients with LUAD, which makes a dual role of miR-149-5p in different cancers ( **Table 1**)  MiR-149-5p in different human cancersBreast cancerIL-6SHMT2CCT3SIK2FOXM1Hsa_circ_0075341Hsa_circ_0061140GCKIF2AYWHAZHuRLINC00461MAP2K1AKT1MMP9LINC00460BGNMutant p53TGFB2TNKSIGF2BP1CDK6DRAICLung cancerHNRNPA1ATG5B3GNT3DCLK1AMOTL2RCCCircRNA_100146TCGIT1LeukemiaAKT2GliomaOsteosarcoma
Genes (23): AKT1, AKT2, AMOTL2, ATG5, B3GNT3, BGN, CCT3, CDK6, DCLK1, FOXM1, GC, GIT1, HNRNPA1, IGF2BP1, IL6, KIF2A, MAP2K1, MMP9, SHMT2, SIK2, TGFB2, TNKS, YWHAZ
